Source: Rummagene, which extracts columns of genes from supplementary tables. Genes are given as human symbols even where the study used another organism, and not in the table's order.

Genes (5): SCN1B, TBX1, TGFB3, ANK2, LDB3
Column: 12920_2019_Article_478.nxml--Genes
Caption: the two siblings in the common known genes involved in cardiomyopathies (Tables 5, and **6**)  Variants filtered based on a MAF < 1% in Exomes and Genomes in 84 known genes associated with cardiomyopathy for patient MR40MIR548N,TTN,TTN-AS1SCN1BTBX1LDB3TGFB3ANK2MHRT,MYH7

Paper: PMC6375196
